Paper: PMC11383598 (part 2 of 2)
Source: Rummagene, which extracts columns of genes from supplementary tables. Genes are given as human symbols even where the study used another organism, and not in the table's order.

Column: jciinsight-9-178213-s206.xlsx-Figure_7A-B__Nanostring-HUGOSymbol
Genes (1777): A2M ABCB1 ABCF1 ABL1 ACOT12 ACSF3 ACTA2 ACTB ACTR3B ACVR1B ACVR1C ACVR2A ADA ADAM12 ADGRE1 ADGRE5 ADH4 ADH6 ADM ADORA2A AFDN AICDA AIRE AKAP1 AKR1C4 AKT1 AKT2 AKT3 ALCAM ALDOC ALK ALKBH2 ALKBH3 AMBP AMER1 AMH ANGPT1 ANGPT2 ANGPTL4 ANKRD28 ANLN ANP32B ANXA1 APC APH1B API5 APLNR APOA1 APOA2 APOA4 APOB APOC3 APOE APOL6 APOM APP AQP9 AR AREG ARG1 ARG2 ARID1A ARID1B ARID2 ARMH3 ARNT ARNT2 ASCL1 ASL ASPA ASPG ASPNAT ASXL1 ATF1 ATF2 ATF3 ATG10 ATG12 ATG16L1 ATG5 ATG7 ATM ATOX1 ATP11C ATP2A2 ATP5F1D ATP5ME ATR ATRX AURKA AURKB AXIN1 AXIN2 AXL B2M BAD BAG1 BAGE BAIAP3 BAMBI BAP1 BATF BATF3 BAX BBC3 BBS1 BCAT1 BCL10 BCL2 BCL2A1 BCL2L1 BCL6 BCL6B BCOR BDNF BID BIRC3 BIRC5 BIRC7 BLK BLM BLNK BLVRA BMI1 BMP2 BMP4 BMP5 BMP6 BMP7 BMP8A BMPR1B BNIP3 BNIP3L BRAF BRCA1 BRCA2 BRD2 BRD3 BRD4 BRD7 BRIP1 BST1 BST2 BTK BTLA C1QA C1QB C1QBP C1R C1S C2 C3 C3AR1 C4BPA C5 C5AR1 C6 C7 C8A C8B C8G C9 CACNA1C CACNA1D CACNA1E CACNA1G CACNA1H CACNA2D1 CACNA2D2 CACNA2D3 CACNA2D4 CACNB2 CACNB3 CACNB4 CACNG1 CACNG4 CACNG6 CALML3 CALML5 CALML6 CAMK2B CAMP CAPN2 CARD11 CARD9 CASP1 CASP10 CASP12 CASP3 CASP7 CASP8 CASP9 CBL CBLC CCL1 CCL11 CCL13 CCL14 CCL15 CCL16 CCL17 CCL18 CCL19 CCL2 CCL20 CCL21 CCL22 CCL23 CCL24 CCL25 CCL26 CCL27 CCL28 CCL4 CCL5 CCL7 CCL8 CCNA1 CCNA2 CCNB1 CCNB3 CCND1 CCND2 CCND3 CCNE1 CCNE2 CCNO CCR1 CCR2 CCR3 CCR4 CCR5 CCR6 CCR7 CCR9 CCRL2 CD14 CD160 CD163 CD164 CD180 CD19 CD1A CD1B CD1C CD1D CD1E CD2 CD200 CD207 CD209 CD22 CD24 CD244 CD247 CD27 CD274 CD276 CD28 CD300A CD33 CD34 CD36 CD37 CD38 CD3D CD3E CD3G CD4 CD40 CD40LG CD44 CD46 CD47 CD48 CD5 CD53 CD55 CD58 CD59 CD6 CD63 CD68 CD69 CD7 CD70 CD74 CD79A CD79B CD80 CD81 CD83 CD84 CD86 CD8A CD8B CD9 CD96 CD99 CDC14A CDC14B CDC20 CDC25A CDC25B CDC25C CDC6 CDC7 CDH1 CDH11 CDH2 CDH3 CDH5 CDK1 CDK2 CDK4 CDK6 CDKN1A CDKN1B CDKN1C CDKN2A CDKN2B CDKN2C CDKN2D CEACAM1 CEACAM3 CEACAM6 CEACAM8 CEBPA CEBPB CEBPE CENPF CEP55 CES3 CFB CFD CFI CFP CGAS CHAD CHEK1 CHEK2 CHIT1 CHUK CIC CKLF CLCF1 CLEC14A CLEC4A CLEC4C CLEC4E CLEC5A CLEC6A CLEC7A CLU CMA1 CMKLR1 CMTM4 CMTM6 CNOT2 CNTFR COL11A1 COL11A2 COL17A1 COL1A1 COL1A2 COL24A1 COL27A1 COL2A1 COL3A1 COL4A3 COL4A4 COL4A5 COL4A6 COL5A1 COL5A2 COL6A3 COL6A6 COLEC12 COMP COX4I1 COX5B COX6A1 COX6B1 COXFA4L2 CPA3 CPSF7 CR1 CR2 CRABP2 CREB1 CREB3L1 CREB3L3 CREB3L4 CREB5 CREBBP CRLF2 CRP CSF1 CSF1R CSF2 CSF2RB CSF3 CSF3R CST2 CT45A1 CTAGE1 CTCFL CTLA4 CTNNB1 CTSG CTSH CTSL CTSS CTSW CUL1 CX3CL1 CX3CR1 CXADR CXCL1 CXCL10 CXCL11 CXCL12 CXCL13 CXCL14 CXCL16 CXCL2 CXCL3 CXCL5 CXCL6 CXCL8 CXCL9 CXCR1 CXCR2 CXCR3 CXCR4 CXCR5 CXCR6 CXXC4 CXXC5 CYBB CYFIP2 CYLD CYP19A1 CYP8B1 DAB2 DACH2 DAXX DDB2 DDIT3 DDIT4 DDX43 DEFB1 DEFB134 DEPTOR DGLUCY DIPK2B DKK1 DKK2 DKK4 DLL1 DLL3 DLL4 DMBT1 DNAJC14 DNMT1 DNMT3A DOCK9 DPP4 DSC3 DSP DST DTX1 DTX3 DTX3L DTX4 DUOX1 DUSP1 DUSP10 DUSP2 DUSP4 DUSP5 DUSP6 DUSP8 E2F1 E2F3 E2F4 E2F5 EBI3 ECSIT EDN1 EFNA1 EFNA2 EFNA3 EFNA5 EGF EGFR EGR1 EGR2 EHHADH EIF2AK2 EIF2B4 EIF4EBP1 EIF5AL1 ELANE ELK1 ELMO1 ELOB ENDOG ENG ENO1 ENTPD1 EOMES EP300 EPCAM EPHA2 EPM2AIP1 EPO EPOR ERBB2 ERCC2 ERCC3 ERCC6 ERG ERO1A ESR1 ESR2 ETS1 ETS2 ETV1 ETV4 ETV7 EWSR1 EXO1 EYA1 EZH2 F12 F13A1 F2RL1 FAAP24 FADD FAM124B FANCA FANCB FANCC FANCE FANCF FANCG FANCL FAP FAS FASLG FBP1 FBXW7 FCAR FCER1A FCER1G FCER2 FCGRT FCN1 FCRL2 FEN1 FEZ1 FGF1 FGF10 FGF11 FGF12 FGF13 FGF14 FGF16 FGF17 FGF18 FGF19 FGF2 FGF20 FGF21 FGF22 FGF23 FGF3 FGF4 FGF5 FGF6 FGF7 FGF8 FGF9 FGFR1 FGFR2 FGFR3 FGFR4 FH FLG FLNA FLNB FLNC FLT1 FLT3 FLT3LG FN1 FOLH1 FOS FOSL1 FOXA1 FOXA2 FOXC1 FOXJ1 FOXL2 FOXM1 FOXO4 FOXP3 FPR1 FPR2 FPR3 FST FSTL3 FUBP1 FUT4 FUT5 FUT7 FUT8 FYN FZD1 FZD10 FZD2 FZD3 FZD4 FZD5 FZD6 FZD7 FZD8 FZD9 G6PD GABPA GADD45A GADD45B GADD45G GADL1 GAGE1 GAS1 GATA1 GATA2 GATA3 GBP1 GBP2 GBP4 GDF15 GDF6 GHR GIMAP4 GIMAP6 GLI1 GLI3 GLS GLUD1 GLUL GMIP GNA11 GNAQ GNAS GNG12 GNG4 GNG7 GNGT1 GNLY GOT1 GOT2 GPC4 GPI GPR160 GPSM3 GPT GPX1 GPX4 GRB2 GRB7 GRIA3 GRIN1 GRIN2A GRIN2B GSK3B GTF2H3 GTF3C1 GUSB GZMA GZMB GZMH GZMK GZMM H2AX H3-5 H3C10 H3C2 H3C8 HACD2 HAMP HAVCR2 HCK HDAC1 HDAC10 HDAC11 HDAC2 HDAC3 HDAC4 HDAC5 HDAC6 HDC HELLS HERC6 HES1 HES5 HEY1 HGF HHEX HHIP HIF1A HK1 HK2 HLA-A HLA-B HLA-C HLA-DMA HLA-DMB HLA-DOA HLA-DOB HLA-DPA1 HLA-DPB1 HLA-DQA1 HLA-DQA2 HLA-DQB1 HLA-DRA HLA-DRB1 HLA-DRB3 HLA-DRB4 HLA-DRB5 HLA-E HLA-F HLA-G HMGA1 HMGA2 HMGB1 HMGN5 HNF1A HOXA10 HOXA11 HOXA9 HPGD HPRT1 HRAS HSD11B1 HSD17B8 HSP90B1 HSPA1A HSPA2 HSPB1 IBSP ICAM1 ICAM2 ICAM3 ICAM4 ICAM5 ICOS ID1 ID2 ID4 IDH1 IDH2 IDO1 IER3 IFI16 IFI27 IFI35 IFI6 IFIH1 IFIT1 IFIT2 IFIT3 IFITM1 IFITM2 IFNA1 IFNA2 IFNA7 IFNA8 IFNAR1 IFNAR2 IFNB1 IFNG IFNGR1 IFNGR2 IFNL1 IFT70A IGF1 IGF1R IGF2R IGFBP3 IGLL1 IHH IKBKB IKBKE IKBKG IL10 IL10RA IL11 IL11RA IL12A IL12B IL12RB1 IL12RB2 IL13 IL13RA1 IL13RA2 IL15 IL15RA IL16 IL17A IL17B IL17F IL17RA IL17RB IL18 IL18R1 IL18RAP IL19 IL1A IL1B IL1R1 IL1R2 IL1RAP IL1RAPL2 IL1RN IL2 IL20RA IL20RB IL21 IL21R IL22 IL22RA1 IL22RA2 IL23A IL23R IL24 IL25 IL26 IL27 IL2RA IL2RB IL2RG IL3 IL32 IL33 IL33R IL34 IL36R IL3RA IL4 IL4R IL5 IL5RA IL6 IL6R IL6ST IL7 IL7R IL9 ILF3 INHBA INHBB INPP5D IRAK1 IRAK2 IRAK3 IRAK4 IRF1 IRF2 IRF3 IRF4 IRF5 IRF7 IRF8 IRF9 IRGM IRS1 ISG15 ISG20 ITCH ITGA1 ITGA2 ITGA2B ITGA3 ITGA4 ITGA5 ITGA6 ITGA7 ITGA8 ITGA9 ITGAE ITGAL ITGAM ITGAV ITGAX ITGB1 ITGB2 ITGB3 ITGB4 ITGB6 ITGB7 ITGB8 ITK ITPK1 JADE1 JAG1 JAG2 JAK1 JAK2 JAK3 JAM3 JAML JUN JUNB JUP KAT2B KBTBD8 KDM5C KDM6A KDR KEAP1 KIF2C KIR3DL2 KIR3DL3 KIT KITLG KLF4 KLRB1 KLRC1 KLRD1 KLRF1 KLRG1 KLRK1 KMT2C KMT2D KRAS KRT1 KRT10 KRT14 KRT18 KRT19 KRT5 KRT7 KYAT1 L1CAM LAG3 LAIR1 LAIR2 LAMA1 LAMA3 LAMA5 LAMB3 LAMB4 LAMC2 LAMC3 LAMP1 LAMP2 LAMP3 LAT LBP LCK LCN2 LCOR LCP1 LDHA LDHB LEF1 LEFTY1 LEFTY2 LEP LEPR LFNG LGALS3 LGR5 LIF LIFR LIG4 LILRA1 LILRA3 LILRA4 LILRA5 LILRB1 LILRB2 LILRB3 LILRB4 LOXL2 LRP1 LRP2 LRP5 LRP6 LRRC32 LRRN3 LTA LTB LTBP1 LTBR LTF LTK LY6E LY86 LY9 LY96 LYN LYZ MAD2L2 MAF MAGEA1 MAGEA12 MAGEA4 MAGEB2 MAGEC1 MAGEC2 MAML2 MAP2K1 MAP2K2 MAP2K4 MAP2K6 MAP3K1 MAP3K12 MAP3K13 MAP3K14 MAP3K20 MAP3K5 MAP3K7 MAP3K8 MAP4K2 MAPK1 MAPK10 MAPK11 MAPK12 MAPK14 MAPK3 MAPK8 MAPK8IP1 MAPK8IP2 MAPK9 MAPKAPK2 MAPT MARCO MASP1 MASP2 MAVS MBL2 MBNL1 MBNL3 MCAM MCAT MCL1 MCM2 MCM4 MCM5 MCM7 MDC1 MDM2 MDM4 ME2 MECOM MED12 MEF2C MEFV MELK MEN1 MERTK MET MFGE8 MFNG MGMT MIB1 MICA MICB MIF MKI67 MLANA MLF1 MLH1 MLLT3 MLPH MME MMP1 MMP11 MMP3 MMP7 MMP9 MMRN2 MNAT1 MNX1 MPL MPO MPPED1 MR1 MRC1 MRE11 MRM2 MRPL19 MS4A1 MS4A2 MS4A4A MS4A6A MSH2 MSH6 MSR1 MSRB2 MST1R MTF1 MTF2 MTOR MUC1 MUC4 MUTYH MX1 MXI1 MYB MYBL2 MYC MYCN MYCT1 MYD88 NAALAD2 NASP NAT1 NBN NCAM1 NCF4 NCOR1 NCOR2 NCR1 NDC1 NDC80 NDUFA1 NDUFA11 NDUFA12 NDUFA13 NDUFA2 NDUFA3 NDUFA6 NDUFA7 NDUFB1 NDUFB10 NDUFB11 NDUFB4 NDUFB7 NDUFB8 NDUFS7 NDUFS8 NECTIN1 NECTIN2 NEFL NEIL1 NF1 NF2 NFAM1 NFATC1 NFATC2 NFATC3 NFATC4 NFE2L2 NFIL3 NFKB1 NFKB2 NFKBIA NFKBIE NFKBIZ NGF NGFR NID2 NKD1 NKG7 NKX2-1 NKX3-1 NLRC5 NLRP3 NOD1 NOD2 NODAL NOG NOS1 NOS2 NOS3 NOTCH1 NOTCH2 NOTCH3 NOX1 NPM1 NPM2 NR3C1 NR4A1 NR4A3 NRAS NRDE2 NRP1 NSD1 NSD2 NSD3 NT5E NTF3 NTHL1 NTRK1 NTRK2 NUF2 NUMBL NUP107 NUPR1 OAS1 OAS2 OAS3 OASL OAT OAZ1 OLFML2B OLR1 OPN3 ORC6 OSM OTC OTOA P2RY13 P4HA1 P4HA2 PAK3 PAK5 PALMD PARP12 PARP4 PARP9 PASD1 PAX3 PAX5 PAX8 PBK PBRM1 PBX1 PBX3 PC PCK1 PCK2 PCNA PDCD1 PDCD1LG2 PDGFA PDGFB PDGFC PDGFD PDGFRA PDGFRB PDK1 PDPN PDZK1IP1 PEBP1 PECAM1 PF4 PFKFB3 PFKM PGF PGM2 PGPEP1 PGR PHF6 PHGDH PIAS4 PIK3CA PIK3CB PIK3CD PIK3CG PIK3R1 PIK3R2 PIK3R3 PIK3R5 PIM1 PIN1 PITX2 PKM PKMYT1 PKP3 PLA1A PLA2G10 PLA2G1B PLA2G2A PLA2G3 PLA2G4A PLA2G4C PLA2G4E PLA2G4F PLA2G5 PLA2G6 PLAT PLAU PLAUR PLCB1 PLCB4 PLCE1 PLCG2 PLD1 PLK1 PLOD2 PMAIP1 PMCH PMEL PML PMS2 PNMA1 PNOC POLB POLD1 POLD4 POLE2 POLR1B POLR1G POLR2A POLR2D POLR2H POLR2J POU2AF1 POU2F2 POU5F1 PPARG PPARGC1A PPARGC1B PPBP PPL PPP2CB PPP2R1A PPP2R2B PPP2R2C PPP2R3A PPP3CA PPP3CB PPP3CC PPP3R1 PPP3R2 PRAME PRC1 PRDM1 PRDX5 PRF1 PRG2 PRKAA2 PRKACA PRKACB PRKACG PRKAR1B PRKAR2A PRKAR2B PRKCA PRKCB PRKCD PRKCE PRKCG PRKDC PRKX PRL PRLR PRM1 PRMT8 PROM1 PRR5 PRUNE1 PSAT1 PSEN1 PSEN2 PSMB10 PSMB2 PSMB5 PSMB7 PSMB8 PSMB9 PSMC4 PSMD7 PSPH PTCD2 PTCH1 PTCRA PTGDR2 PTGER4 PTGS2 PTPN11 PTPN5 PTPRC PTPRR PTTG1 PTTG2 PUM1 PURA PVR PVRIG PYCARD PYCR1 PYCR2 PYCR3 RAB7A RAC1 RAC2 RAC3 RAD21 RAD50 RAD51 RAD51C RAD52 RAF1 RAG1 RANBP2 RASAL1 RASGRF1 RASGRF2 RASGRP1 RASGRP2 RB1 RBL2 RBP4 RBX1 REL RELA RELB RELN REN REPS1 RET RFC3 RFC4 RGMB RHOA RHOB RICTOR RIGI RIMKLA RIMKLB RIN1 RIPK1 RIPK2 RIPK3 RNF43 RNLS ROBO4 ROCK1 ROPN1 ROR2 RORA RORC RPA3 RPL23 RPL7A RPLP0 RPS27A RPS6 RPS6KA5 RPS6KA6 RPS6KB1 RPTOR RRAD RRAS2 RRM2 RSAD2 RUNX1 RUNX1T1 RUNX3 RXRG RYBP S100A12 S100A7 S100A8 S100A9 S100B SAA1 SAMD9 SAMSN1 SBNO2 SDHA SELE SELENOK SELL SELP SELPLG SEMG1 SERINC1 SERINC2 SERINC3 SERINC5 SERPINA1 SERPINB2 SERPINB5 SERPING1 SERPINH1 SETBP1 SETD2 SF3A1 SF3B1 SFN SFRP1 SFRP2 SFRP4 SFXN1 SGK1 SGK2 SH2B2 SH2D1A SH2D1B SHC1 SHC2 SHC3 SHC4 SIGIRR SIGLEC1 SIGLEC5 SIGLEC8 SIN3A SIRPA SIRPB2 SIRT4 SIX1 SKP1 SKP2 SLAMF1 SLAMF6 SLAMF7 SLC11A1 SLC16A1 SLC16A2 SLC1A5 SLC25A1 SLC2A1 SLC39A6 SLC7A5 SMAD2 SMAD3 SMAD4 SMAD5 SMAD9 SMAP1 SMARCA4 SMARCB1 SMC1A SMC1B SMC3 SMO SMPD3 SNAI1 SNAI2 SNCA SOCS1 SOCS2 SOCS3 SOD1 SOD2 SOS1 SOS2 SOST SOX10 SOX11 SOX17 SOX2 SOX9 SP1 SPA17 SPACA3 SPANXB1 SPIB SPINK1 SPINK5 SPN SPO11 SPOP SPP1 SPRED1 SPRY1 SPRY2 SPRY4 SRD5A2 SREBF1 SRP54 SRR SRSF2 SSX1 ST6GAL1 STAG2 STAT1 STAT2 STAT3 STAT4 STAT5B STAT6 STC1 STING1 STK11 STK11IP STMN1 SUV39H2 SYCP1 SYK SYT17 TAB1 TACSTD2 TAF3 TAL1 TANK TAP1 TAP2 TAPBP TAPBPL TBC1D10B TBK1 TBL1XR1 TBP TBX21 TBXAS1 TCF3 TCF7 TCF7L1 TCL1A TCL1B TDO2 TECR TERT TET2 TFDP1 TFE3 TFEB TFRC TGFB1 TGFB2 TGFB3 TGFBR1 TGFBR2 THBD THBS1 THBS4 THEM4 THY1 TIAM1 TICAM1 TIE1 TIGIT TIRAP TLK2 TLR1 TLR10 TLR2 TLR3 TLR4 TLR5 TLR6 TLR7 TLR8 TLR9 TLX1 TMEFF2 TMEM140 TMEM163 TMEM45B TMPRSS2 TMUB2 TNC TNF TNFAIP3 TNFAIP6 TNFRSF10A TNFRSF10B TNFRSF10C TNFRSF10D TNFRSF11A TNFRSF11B TNFRSF12A TNFRSF13B TNFRSF13C TNFRSF14 TNFRSF17 TNFRSF18 TNFRSF1A TNFRSF1B TNFRSF25 TNFRSF4 TNFRSF8 TNFRSF9 TNFSF10 TNFSF11 TNFSF12 TNFSF13 TNFSF13B TNFSF14 TNFSF15 TNFSF18 TNFSF4 TNFSF8 TNFSF9 TNKS TNN TNR TOLLIP TOP2A TOX TP53 TP73 TPI1 TPM1 TPM4 TPO TPR TPTE TRAF1 TRAF2 TRAF3 TRAF6 TRAF7 TRAT1 TREM1 TREM2 TRIM21 TSC1 TSHR TSLP TSPAN7 TTK TTPA TTR TUBB TWF1 TWIST1 TWIST2 TXK TXN2 TXNIP TYK2 TYMP TYMS UBA7 UBB UBC UBE2C UBE2T ULBP2 UQCR10 UQCR11 UQCRQ USP9Y UTY VCAM1 VCAN VEGFA VEGFB VEGFC VEGFD VHL VSIR VTCN1 WDR76 WEE1 WIF1 WIPF1 WNT10A WNT10B WNT11 WNT16 WNT2 WNT2B WNT3 WNT3A WNT4 WNT5A WNT5B WNT6 WNT7A WNT7B WRN WT1 XCR1 XPA XRCC4 YTHDF2 ZAP70 ZBTB16 ZBTB20 ZBTB32 ZC3H12A ZEB1 ZEB2 ZIC2 ZNF205
